Source: Rummagene, which extracts columns of genes from supplementary tables. Genes are given as human symbols even where the study used another organism, and not in the table's order.

Genes (7): PMS2 MSH2 MLH1 APC MSH6 MUTYH NTHL1
Column: oncotarget-08-24533.nxml--Gene
Caption: designed. In addition, 23 MIPs targeting the last exon of EPCAM, a gene located ∼2**5**  Summary of 7 high-penetrance CRC genes in the MIP panelAPCMLH1MSH2aMSH6PMS2MUTYHNTHL1bTotal

Paper: PMC5421868
